Paper: PMC10320860
Gene lists read by software from the paper's tables and supplementary files (Rummagene). Names were converted to human gene symbols, whatever the organism studied; row order is not kept.

Column: v1.xml-EXHIBIT_2-Gene
Genes (11): APC, BRCA1, BRCA2, F5, F8, G6PD, GJB2, HFE, SERPINA1, SMAD3, TRAPPC2
